Source: Rummagene, which extracts columns of genes from supplementary tables. Genes are given as human symbols even where the study used another organism, and not in the table's order.

Genes (1872): MAL2, ELF3, ARHGAP8, TRIB2, RAD1, OSR1, BTG4, TRIP10, HPS6, MTIF2, PIP, FGFBP3, OR51F1, PSCA, PDPN, OR8J1, STAP2, CD36, ESRP2, SLC26A9, RNF223, SNX16, VGLL4, MALSU1, NUDT18, KRT4, EIF1AD, EARS2, PLCG1, HNRNPF, PHF8, ARHGEF3, CPA1, SORBS1, MTPN, SPATA17, VPS41, RAB3A, RPL36A-HNRNPH2, PPP1CC, SARAF, RAI14, ASPH, CARD14, BSN, NEU1, ASIP, RIMBP2, SELENOH, SEC61G, ALPK1, KHDRBS2, GNAQ, THAP1, TMPRSS11E, SPATA19, DHX37, GJC1, CSTA, ACER3, BORA, SLC2A1, BMS1, MTRF1L, PRKCB, TRPV6, PSMC3, EIF4EBP1, NOXA1, NSL1, AGR3, OR10Q1, PCLAF, SFTPA2, CDK6, SPINT4, CCDC77, MAPK1IP1L, LAD1, LAS1L, GPC3, TRMU, OR12D3, NME9, UBE2E2, MLPH, AGAP1, CHD8, CABP1, GSDMA, TMPRSS11D, HCN1, MAK, FRAT2, COL2A1, LEO1, ADCYAP1, SOCS4, ECM1, WFDC10A, SMIM20, DUT, ATP6V0A4, UBTD2, LHPP, FADD, TYW3, TNS2, OR5P3, DNAH3, METTL2B, SMIM12, ATP6V1B1, OR1B1, CYB5R2, DUSP5, PSMF1, RBM4B, HSD3B1, EBF3, DCUN1D4, BEND5, DEGS2, ARID5B, C1orf210, OR4D2, TAAR9, RFC4, LUC7L, ERH, CXCL17, UGGT1, RPP25L, LALBA, OR2C1, OR11H6, POU4F2, KRTAP9-1, GRHL1, ST6GALNAC4, BATF3, RTN3, MRPL1, SULT2B1, CCL28, SLC35D4, OR10A6, PLAGL1, ZNF710, KAZALD1, RNF146, MYEOV, IVD, DNM1L, ZXDA, COX16, SLC9A8, WDR86, PAX4, TBL1XR1, SLC12A2, C6orf132, CALML5, BTAF1, OR8B8, EFCAB6, CD300LF, PPP2CB, SYT8, ANKRD49, PCDHB15, TIMM10, CEP120, DDX23, ACADL, OR5D16, ALG3, RNASE11, TGIF2LY, TC2N, MYT1, TNPO3, FOXP4, DNAI1, RPS6KC1, PTN, DENND1A, DESI2, COBLL1, IQCF2, INTS6, TECTA, DYNLT3, NCF1, P4HTM, MTDH, CEMIP, PRKAG2, GCM2, RABEPK, SF3B2, DHRS1, MED4, MYO5C, PDE12, CRABP2, EOMES, FRMD4A, ZNF646, OR4D6, PPP1R9B, SCRN1, SLC25A14, OR2F1, KCNK2, PPM1A, TNFSF14, FNTA, KIF11, MCL1, XG, VPS37B, PLXND1, COQ3, LAMP1, PGC, STX5, VPS13B, CLDN4, USP39, ACSM2A, PDLIM5, CST9, KRT23, CUEDC1, IL1RAPL1, SMG7, TRIM7, CENPH, COX5B, LRFN5, RPL36A, NOBOX, PERP, ZC3H6, POU6F2, MAPK13, VSIG10L, ASCC3, SP1, NDUFAF1, CD55, ESRP1, ZNF569, RHOH, HNMT, OR1I1, ZNF490, SRCIN1, UPK2, LDLRAD4, RPL32, C8orf76, PCDHB2, LPXN, MAML3, ATP6V1D, UAP1, MROH6, OR2Y1, FXYD3, BRD9, COL10A1, CHRM1, POTEA, RAD51B, PLAC8, DHX16, BPIFA1, TMEM184A, SV2C, YEATS2, ROPN1B, WASF3, USP35, SCNN1A, BSPRY, DNAJC22, POU2F3, ST3GAL1, SHMT1, DNASE2B, TAF15, HS1BP3, CPT1A, C19orf53, SLC29A2, SLC44A4, OR4K13, OR5L1, GTF2H1, KIF16B, NPM3, JUN, TACO1, UACA, NDC1, EPB41L3, SERPINB5, WTIP, ZBTB40, STARD4, ALX1, NEMF, CSN2, DEF6, KANSL3, ZNF469, NCBP2AS2, SLC1A1, RAPGEF4, PPIP5K2, TRAPPC3, STX16, GALK2, TTC6, PURB, CALML3, VDAC1, NPL, USP43, NFKB1, AQP6, ALPL, TMPRSS4, GPR180, YARS1, TMEM126B, SLX4IP, DEFB121, SLC7A11, TTC23, DHX8, GP6, TMBIM4, SH3TC2, ZBED5, TRIP13, AXDND1, DMXL2, ASIC1, DEFB126, SIL1, EXD3, TFPI2, SACK1H, DEFB129, FOXA1, HIC1, SIGLEC16, ERLIN2, ST6GALNAC1, CD33, ILDR1, SERPINB11, NDFIP2, SOX10, SCP2D1, OR56A4, FAM76B, NLGN1, FCGR2A, DAB2, HUNK, GDF10, OR9I1, CYP11B2, CA13, MFSD2A, LTC4S, FAM3D, TBPL2, PEX12, UGT2B28, CWH43, MRE11, OXLD1, GRIK4, OR4K14, LIPK, CCDC125, GARS1, OR4P4, GARIN5B, ADIPOR2, CCNT1, INSM1, OR52A5, BCAS4, SLC38A10, NCAM2, RTRAF, IREB2, A1CF, CYB561A3, KAT6A, ZNF410, SUDS3, MBD3, ZG16B, WDR74, ZNF148, SF3B5, ANKK1, SET, MAF1, SRSF5, ZNF750, VAMP7, WDR55, NCOA4, ACOT2, ASCL3, MON2, GNAO1, TP53AIP1, AGER, TRUB1, YWHAZ, MOCS3, OR8B12, FAM9A, LIME1, GABRP, TMPRSS12, SLC45A4, FIBP, KRT8, KMT2C, OR52E6, GAST, OR5M8, BIRC2, SLC24A5, RRM2B, OR56B4, EMB, DNAJC14, SCFD1, PGM2, MYL12B, CCR6, FUNDC1, MFAP3L, OR8U1, YTHDF3, DR1, OR6F1, GPS1, HSPA4, ANKRD13A, CD19, PRKCH, DACT2, NAA35, LILRB3, E2F6, OR7G3, BAZ1A, LIMA1, TMBIM1, ZNF383, SPTLC1, XKR7, TNS4, MAN2A1, OR4F6, GPR26, EGFLAM, UXS1, AMN, PRRC2B, ISG20L2, OR51F2, DBNDD2, SSBP2, PRPF6, S1PR3, CDH3, CAPS2, MCM3AP, PATE1, SF3A3, ALG10B, MRPL53, NQO2, TROAP, CSF1, ELOVL5, CSTL1, OR2A2, C9orf152, IRAK4, ZBTB38, KLK10, SYNJ1, SMIM22, UBXN8, SHISA5, TMEM125, FIS1, TNS3, CSN1S1, DERA, OR2A12, TADA3, CCDC6, ATP5PF, DPY19L4, MAP3K15, SNX24, WDR24, MYL10, AQP9, EFR3A, ABHD2, OR11L1, PTPN6, MSMB, LYSMD1, ZNF823, NPAS4, SEMA6A, TRIM29, SNPH, FOXC1, TPD52L2, SPINK4, OR56A3, FGF23, HOXA1, RNPEP, UBC, ENDOD1, GCNT4, SCNN1G, ZNF488, NCBP2, ERP44, ASAP1, CBR4, PLPPR1, RUNX2, EOLA2, ZNF529, F9, NOTCH1, YIPF2, BEX4, GSTCD, VRTN, LSG1, MKKS, OR51D1, ATP13A5, SCN3A, TSSC4, PFKFB3, TOMM40L, CFL1, OR51B6, LLPH, WDR41, ACBD5, SERPINF2, ZNF623, AHRR, CMTM7, NOC3L, PLA2G4F, RAB6B, CRIPT, PAX7, NCR2, SNX19, ZMAT2, AP3B1, MX1, CYTL1, CYP4Z1, NDRG1, PDE1C, NUDT5, SERPINB8, ZKSCAN2, SLC30A6, OR1L8, INSIG2, ZNF608, SCOC, BMP7, MTERF4, SAMD7, OR5M11, MARVELD3, NXNL2, CNOT6L, GPSM1, PPY, OR10G8, MIPEP, RAD50, CASP14, ARL14EP, PRRG4, GIN1, LTN1, ZNF667, TLR2, RBBP5, PIK3C2G, GABPA, TBC1D9, OR52E2, GEN1, TRIM48, ZNF254, VGLL1, UTP18, MID1, TGM2, EBF1, MUCL1, QSOX1, RUNX1, XAGE3, MTA2, KCTD5, CAPNS1, ARHGEF38, FBXW8, UNC5CL, SLX9, DUSP21, GMFB, CD164L2, SBNO2, SNRNP40, GPR179, RTEL1, CCAR2, VIPR1, LSM3, CHMP4C, PLPP2, LRRC55, MSX1, MUSK, MTBP, RBM47, ABCA3, OR4X2, UBL7, VPS51, RPS3, KDF1, DDX31, HSPE1, ENSA, TUT1, TEX26, WWP1, UQCC3, SRSF12, MICU1, TMEM47, TSEN54, MEMO1, SLC52A3, SCAF4, LYPLAL1, ZNF570, IRF1, NAIF1, OR4S1, CDH1, OR4C16, KNOP1, SPTBN2, ATP6V1H, C1GALT1, TP53I11, INVS, LY6D, TNFSF10, FGFR1, HABP4, ESYT1, PYROXD2, ERBIN, NRARP, TRMT112, SH3TC1, SPPL2A, P2RY10, LYZL6, DEPDC4, TMEM135, OR4D10, GPR108, ARPC5L, SEMA3E, TTC9, PPIE, DSG1, NPY2R, YWHAB, DMTF1, EPN3, SCGB3A1, TMEM45B, A2ML1, SLC16A14, ANKRD42, RPL35, DNLZ, TMPRSS2, OR2J1, KRT17, ZBTB45, MED23, KCNA1, TOR1AIP1, DNPEP, CTTNBP2NL, MGAM, CKS2, ZNF675, OR8K1, ZNF440, INTS12, HES2, KCNK10, FANK1, AGPS, RTKN2, RNF225, MARVELD2, GSDMC, WFDC9, FANCF, GSC2, CTDSP2, OR6K2, DIABLO, ELOVL6, SLC5A2, OR8H2, CNTNAP5, MSN, TXNRD1, FAM180A, MCAT, SMN1, CHMP4B, AQP5, PTPN12, PER2, DDX56, NAP1L5, PRR27, KBTBD2, SPTLC2, OR2L2, OVOL2, USP32, CDHR3, CDSN, KLC2, ROPN1, FUT1, LFNG, GCOM1, NUP42, STMN2, HPSE2, ANO10, EIF6, WWC1, CHFR, STARD10, ROCK1, OR8A1, PMF1, INCENP, IDH3A, GABPB2, MECOM, CNBD2, DOCK5, RFTN1, KRT36, EGFR, CYP2E1, GPR84, SACK1C, ITGAV, CTNND1, KRT39, OR6X1, FSTL5, IL5, ONECUT1, CCDC63, IFT70B, MAP7D2, ARF6, SACM1L, OR4Q3, GRIK5, STAM2, GUCY1A2, ZC3H12C, ARRDC1, CCNI, USP6NL, TRIP4, NSUN3, FAM219A, SPDEF, UNC45B, OR4D9, HIGD2B, SSH3, CYP4F8, FN1, PLEKHA6, IGSF9, ZNHIT3, TMEM123, FGD6, ME3, DDIT3, IMPA1, OXR1, TEX11, PLET1, STMN3, CBS, HLA-A, NANS, ENPP1, ADH7, HELB, NUP214, MMP20, ASAH2, KRTAP10-7, ZNF579, ETFBKMT, SLC2A9, OR8B4, TFF3, SVOPL, GPATCH4, OR2AP1, GLI4, SMIM3, JMJD7, SNX30, PGBD4, ST8SIA6, EEF1A1, OR6C4, BTG3, EOGT, FKBP3, ZNF335, MACC1, LRRC51, HCAR1, IFRD1, UBALD2, OPCML, AQR, SCAF11, SLC7A7, AP5M1, WIF1, TMEM200A, BNIPL, FATE1, GNB3, CST9L, CPXCR1, DEFB113, GPR157, RERG, MORN2, FBXO32, PSMA1, ATF7, DDX27, OSER1, CD5, DEPDC1, SLC45A1, TGFA, GGA1, IQCF5, CCDC57, HINFP, PHACTR2, SLURP1, WDR43, HDDC2, ARMCX4, CCDC127, RPL11, RBBP8NL, C11orf52, RBM3, LMNB2, TUBA1A, PCM1, DPM1, STX3, DEFB119, ZNF716, OR2T4, OR2B3, ELF2, TMEM213, UMOD, PIAS2, PTPRJ, SRPX2, GPC6, MKLN1, RGS9, SPACA5B, ATP2B4, SERTAD4, ERBB3, EVX1, RSPH3, STYXL1, CCNL1, XAGE2, SNX7, PRR15L, TACSTD2, FOXI1, PTPN3, ZNF341, OR4C46, SDHD, IKBKB, GTSE1, SMS, IGBP1, LIFR, RASSF3, AGGF1, EXPH5, ULK4, SPRED2, ALDH3B2, TPTE, LMAN2, ZNF74, OR10A7, SPINK1, ACKR2, NOL10, PRSS27, RPS19, MPDZ, SAP18, SLC43A3, AKAP4, PHC2, OR6K3, JRK, OR8D2, GPX8, DEFB125, SLC25A38, NFKB2, TMEM258, ETV3L, RAB20, SIPA1L3, ZNF449, ZBED6, TMEM9, PCBP2, RASEF, COPB2, LRRC8D, TTLL10, MLLT3, LSM5, BAZ2A, COMMD9, POF1B, POLD4, ZNF595, DYNLRB1, MORF4L2, TMEM71, SMR3A, BDH1, NINL, EPB41L2, HARS1, DUOX1, RRS1, FUT9, SELL, FHIP1B, FAM3B, NABP2, GFPT2, OR56A1, TADA2A, SLC39A11, FZD1, TMEM40, NWD1, AAMP, NCOA3, OR4A5, ADAM10, ANXA11, GTF3C4, PDE6G, AP1M2, HINT1, SLC14A2, PGCKA1, PSORS1C1, SDCBP, DYNLRB2, ERICH5, GRPEL2, EIF2S1, RNF139, DPP9, EAF1, TTC39A, FBN1, SLC34A2, TACR2, ZNF446, YAP1, RPL6, JUNB, FAM24A, FBXW7, SLC33A1, RLF, OR10V1, MRPL44, GREM2, CPEB3, SHKBP1, DMAP1, OR52B2, RALY, MRGPRX2, GRIN3B, SPATA12, CRKL, LACRT, CARS2, BTK, MED13L, C11orf65, OR10A3, TRAPPC9, MID2, PTGES, UMODL1, OR52L1, FOXD2, INO80C, OR56A5, LSM2, IFNLR1, GGT6, PRORP, RASAL1, RAP2A, EHF, OGN, DHX15, SECISBP2, MEIS2, FNIP2, CRCP, MGST1, FASTKD5, SCGB1D1, RNASE8, UBE2L3, CST11, GPBP1, EIF3H, IFT46, PXDC1, DDX17, ZNF286A, NEK5, DHRS3, PROM2, THRB, PPP2R1A, FKBP4, SACK1F, RC3H1, RPL37, CCP110, KCNJ9, UTP3, OR6C70, JOSD1, C2CD5, OR9Q2, FGFR1OP2, AMY1C, OR8I2, FOXN1, KDM5A, GABPB1, GRHL2, NSA2, CISH, OCLN, CD80, CLDN18, MARCHF5, MKRN3, TBCK, MROH7, SPRYD3, GPRIN2, SCYL3, LMO7, GDF7, REEP3, TRIM8, ERC2, SLC18B1, FAM135B, PIGR, GPR146, OR8K3, PEX26, TFRC, OR10J1, OR1L1, PPP4R3B, EMP2, FMO5, SLC7A6, NMUR2, ZFP41, CIMAP1A, PLIN2, ZNF791, RPS24, GCC2, ANXA3, PRSS35, APP, GANC, NKAIN1, GLT6D1, FRMPD2, IQCF6, ATP6V0D1, CCNJ, STON2, UROC1, SEC24C, LPCAT1, GNGT2, C3AR1, ZNF618, USP44, POLR2M, MYCBP, IFT140, RBM34, IRS2, HSPD1, MPHOSPH6, SOWAHB, POLDIP3, EPS15L1, SLITRK5, SMCO4, TFF1, RAG2, PSME3, TLL2, PTK6, CHSY1, SCN11A, MED7, PIGB, BEND4, CAPN8, CATSPERB, ACTR3C, ANKRD35, KCNV1, SCAND1, PITPNB, CHST4, CSN3, NOD1, SNTB1, POU5F1B, WNT5A, ZCCHC10, IRX1, CCL25, INTS13, ACTL7A, CALCOCO1, AVPR2, SETD1A, SCAF8, SNRPB2, MYOF, OR51V1, ZC3H10, PIBF1, PYROXD1, KRT37, FBXO4, FKBP14, F11R, PYGB, ZNF496, STXBP6, DEFB118, CEP250, ELN, RFX2, NDUFV1, RIMOC1, RPS20, TMEM129, RUVBL2, ZHX2, SEMA4B, SYF2, MPPED2, PTCD2, ALDOA, RIPK1, HMBOX1, TMEM242, S100A9, BCL3, HMHB1, CDIN1, SP8, MPZL3, SNRPA1, PTGFRN, SLC6A14, DHFR2, OR6C2, C2CD3, ZNF680, ZDHHC5, STX19, C5orf34, HDDC3, SYNE4, PPARA, PCDHGB1, NR4A2, NPY4R, BBX, RAMP2, SYT15, PCYT1A, SVIP, ATP6V0A2, DPYS, RND1, RAPGEF3, RDH10, SENP8, ING1, SLC16A3, CISD1, GDPD2, SUMF1, ADGRF1, DPYSL3, PHACTR1, OR52W1, OR2A25, NUP35, FGGY, CFAP107, CDC42SE2, PLA2G3, ZFYVE26, PDK3, LDLRAD1, CLDN17, FAT3, ZMAT3, AIFM1, DET1, FBXO34, UTP23, WFDC11, TAAR2, COL15A1, RSPH1, SLC6A4, PRDM12, ZSCAN20, CCIN, PSMA4, HPS5, FKBP1A, NOTUM, ASF1A, PNN, ITPKB, RBIS, BPIFB1, OR8H1, VASN, EIF2B5, ABCA12, CAMK1D, AADAT, FCHSD1, AMN1, GRM3, PREP, PAN3, CREB3L1, PPP2R3C, PHF1, PSKH2, SSBP1, FBXO5, NHERF1, RSU1, TPBG, RHBDD2, LEAP2, IL1R1, OBP2B, PRR5, XRCC5, LRTM2, BMP5, TTF1, SFPQ, RBSN, LNX1, SMIM15, NOP10, GRB7, IL9R, HARS2, TBPL1, SMG8, CTSD, ERGIC2, TTC14, FTMT, ODAM, P2RY2, OR7A10, ALOX15, SMARCAL1, TOB1, MRPS31, TFPI, ATP9A, ADAM18, RTCA, MYH4, MEPE, BARX2, ANKRD33B, BANF1, SMARCD2, COPS2, LMX1B, HSPA8, FABP5, CFAP206, WIPF1, ZDHHC14, RAB25, ABTB2, FBXO38, WFDC13, DLX3, TENM2, SMC6, CHST5, SNTN, GTF2H3, SOSTDC1, OR4D11, ADPRHL1, BRSK2, MRFAP1, CLDN8, AQP2, CDC42SE1, CEACAM6, XRN2, MYC, ATP4B, GABARAP, CRTC3, MEF2A, SERP1, SLCO1C1, GTPBP4, PIGC, PGM5, DHX35, OR10W1, ZNF664, CCDC187, TMPRSS13, ST3GAL4, TRUB2, UVSSA, SPINK14, OR5AP2, NANOG, C1orf116, CD300LD, LAMA5, OR13C8, ZNF552, ZRANB2, ZNF846, SHB, INTS4, ZNF250, MTMR2, SLC17A4, OR3A3, CUL9, OR6B1, SMYD2, NLN, UGT2A1, KIF13B, PRICKLE2, TDP1, CEP152, RB1CC1, CELF2, PRSS8, TLE3, NFIA, G2E3, FANCM, OR6C74, DPAGT1, SNAPC1, ASB1, SYPL1, SLC39A2, URB2, PRLH, MRPS23, PARD6B, KYNU, MON1B, HSH2D, THSD4, AK7, GAPT, FUT2, TKFC, OR7D4, OR11H4, FYRD1, OR7C2, PRSS22, GSTO2, USP3, SLC52A1, MTMR9, BICDL2, CYP4X1, MEF2D, KRTAP5-2, IL9, ODF2, ZNRF2, S100PBP, KLF10, TDRD1, NR2F1, OR5K2, ADGRA1, POLI, DENND1B, SYS1, MUC5B, RBM22, POU2F1, CLEC3A, UST, G3BP1, ZNF668, EVPL, ADORA2A, CLRN2, PI15, MRPL24, PRH1, DMRTC2, POP1, LITAF, IPO8, MED30, PATE3, ATM, ARL1, ST14, CYP4B1, SAGE1, CHPT1, ACOT4, ARHGAP32, KLHL20, PARG, APOD, KLK11, EAPP, PFDN5, PLEKHS1, CHST11, RHOC, ECSIT, BBC3, LIPH, NOP2, ABCA4, OR5M9, TRAPPC6B, S100A14, PPARD, RPS7, CLDN19, HERC1, FMO4, ZNF227, CCDC90B, GRM4, SCLY, PLEKHD1, CRHR1, TRIM6, HFM1, RNF11, RARA, TEAD4, TRIM55, ZNF616, PGAP3, NUP155, SUPT4H1, ZC3HAV1, OVOL1, LYN, TAF2, NCMAP, TMEM174, TRAPPC3L, OR5B17, CAB39, COX7C, SVIL, EDN1, HS3ST3B1, KIF3B, METTL6, LOXL4, PTPMT1, NDUFA2, NAT1, ZDHHC9, CEP57, FXYD1, SPATA25, PNKD, DEFB116, IER2, IRF2BPL, APMAP, MYBPC1, NOB1, NUTM1, ZFP3, PTPN11, STRAP, MANSC1, HECTD2, FAIM2, MRPL52, HEATR1, KRT15, TMEM87A, C1GALT1C1, EIF2AK1, ANKZF1, TLE1, MAN2B2, DENND4C, ANO6, TNRC18, TM9SF2, TMEM225, PLA2G4D, PIGN, TPD52L1, OTUB1, GPD2, IRX5, ABHD17B, SYT12, KCTD6, PTRH1, NPHS2, SLC26A4, PODXL, NPY1R, GFM2, CCDC137, SVOP, NAALADL2, SERPINA3, BCAS1, YARS2, CER1, GHR, CNTN5, RASGEF1A, SPG11, TUBA1C, ZNF713, ATP12A, CHCHD2, UBOX5, OR6Q1, STXBP2, EXOC2, MS4A5, DHX33, RPH3A, TMEM217, ARHGAP19, IKZF4, HILPDA, TRHR, RAB4B, OR2W1, FFAR4, DDX21, ZMYND8, HPS1, TMTC3, PBX3, WDHD1, VPS25, MSL1, GTF2F2, TCP11, CAPN13, HIGD2A, ENPP3, FGL2, CCS, OR10H3, CLINT1, GNB4, GRK4, UHMK1, SREK1IP1, PBOV1, MYO18A, PMP2, IGF1R, ELK3, ECT2, VWA2, ARSH, MEF2C, SRXN1, LRRC57, SSPN, VASP, CA6, RCC2, NUB1, CALD1, LYVE1, AZGP1, GCSAM, TMC4, EIF1B, MAN1A2, FRG1, B4GALT5, RNF217, CPAMD8, KNTC1, LPIN2, LRP6, ORM2, SMARCA2, OR1N2, POFUT3, OR1L3, ASB7, PIGT, AKR1E2, MORC3, NOP16, STK24, MUC15, FZD8, PPP1R26, GK5, SERPINB13, RAB26, OR5D14, HMGCS2, PSMA6, OR4D5, FIGLA, ZNF703, OR4A16, BLVRB, IVNS1ABP, NECTIN4, PIM3, SLC5A8, REXO4, ACSL3, ARPC3, OR1G1, SCGB1A1, EIF3C, ZKSCAN1, WFDC8, SLC13A2, PRR5-ARHGAP8, NTN4, VILL, AP3M1, ADGRL4, UBFD1, NXPE3, ATP2C2, NEK10, PSEN2, CHCHD5, WDR93, OR1N1, ARFGEF3, ZBTB37, PDCD2, NME1, AFF4, CRB3, MXRA8, VTCN1, OR9K2, VCPIP1, TRIM11, PEX2, ACOX1, OR51G1, MAGEB4, MXD3, TAAR8, FOXJ1, CPSF6, MUC20, DCAF7, SULF1, ZKSCAN5, BBS4, SPINT3, GBF1, JOSD2, MPZL2, NTM, HSPE1-MOB4, ADGRE1, GRB2, TIMM8B, PROP1, U2AF2, OR2J3, ANKRD46, ARL15, RAB2A, CEBPZ, SDR39U1, STMND1, MTFR2, NFE2L2, SLC9A3, HRH3, IL18, TMF1, RPL29, TAF7, CDC20B, SOCS5, STAC2, CRTC2, OR52M1, NAF1, OR6K6, RHBG, TMEFF1, DERL1, DYNC1LI2, HIKESHI, SLC39A9, ANK3, DCAF11, ACSM6, DELE1, HAS2, SETD9, LRRC28, DDOST, MEGF8, AGR2, DEFB112, IRF6, TEX12, GALNT1, SCNN1B, RNF222, EMC7, MAGEB5, SYNJ2, ZMYM4, AEBP2, TNIP1, GALC, BEGAIN, VWDE
Column: 41467_2022_31999_MOESM10_ESM.xlsx-Supplementary_Data_7-Unnamed_3
Caption: that were either regulated by or co-expressed with ELF5 (see Methods and Supplementary Data **7**)  Supplementary Data 7

Genes (8): DNAJB1, ABO, CSF3, NUDT5, OAS1, ELF5, SFTPD, RAB2A
Column: 41467_2022_Article_31999.nxml--Unnamed_2; 41467_2022_31999_MOESM8_ESM.xlsx-Supplementary_Data_5-Unnamed_4; 41467_2022_31999_MOESM9_ESM.xlsx-Supplementary_Table_6-Unnamed_4
Caption: by systematically testing for a shared genetic signal at protein-coding loci (±500 kb) across **1**  Summary of candidate protein prioritisation across four different COVID-19 outcomesGeneABOOAS1ELF5SFTPDDNAJB1NUDT5RAB2ACSF3

Paper: PMC9378714 (part 2 of 2)
